Paper: PMC9822944
Gene lists read by software from the paper's tables and supplementary files (Rummagene). Names were converted to human gene symbols, whatever the organism studied; row order is not kept.

Column: 41598_2022_Article_27126.nxml--Gene
Caption: RNA was isolated using Trizol™ (ThermoFisher #**1**)  Forward (F) and reverse (R) primer sequences shown 5′ to 3′ for genes amplified in qPCR with species specificityβ-ActinGAS5Exon 12Insulin receptorIL6IL1βTLR8TLR2TLR4TLR7CX3CL1IFNαIFNβSGK1FOXO1GILZAChE
Genes (9): CX3CL1, FOXO1, IL6, SGK1, TLR2, TLR4, TLR7, TLR8, TSC22D3
